Paper: PMC11253160
Gene lists read by software from the paper's tables and supplementary files (Rummagene). Names were converted to human gene symbols, whatever the organism studied; row order is not kept.

Column: main.nxml-Table_1-Functional_enrichment
Genes (85): ADAR AKT1 ATG16L1 ATG5 ATG7 BAD BANF1 BRD4 CCNK CDK9 CFL1 CHMP1A CHMP1B CHMP2A CHMP2B CHMP5 CHMP6 CSDE1 DDB1 DDX3X DDX5 DDX56 DDX6 DENR DHX9 EEF1A1 EIF2AK2 EIF2D EIF3A EIF3D EIF3F EIF3G EIF3L FMR1 HCFC1 HDAC1 HMGB1 ILF3 IST1 KPNA2 LARP7 MCTS1 MPHOSPH8 MRE11 NBN P4HB PAIP1 PCBP2 PDE12 PFN1 PIK3C3 PKN2 PPIA PPIB PPIE PSMC3 PTBP1 RAD23A RAD50 RRP1B SETDB1 SMARCA4 SMARCB1 SMC5 SMC6 SNW1 SPCS1 SPCS3 SRPK1 SRPK2 SSB STAT1 STAU1 TARDBP TOP2A TOP2B TRIM25 TRIM28 TSG101 VAPA VAPB VCP VPS4A VPS4B ZC3HAV1

Column: mmc2.xlsx-Sub-optimal_Vs_Standard_48hpt-Unnamed_7
Genes (2474): AACS AAGAB AAK1 AAMDC AAMP AARS1 AARS2 AASDHPPT AASS AATF ABCB10 ABCE1 ABCF2 ABHD10 ABHD11 ABI2 ABRACL ABRAXAS2 ABT1 ACAA1 ACAD11 ACAD9 ACADSB ACAP2 ACBD3 ACIN1 ACO2 ACOT13 ACOT7 ACOT9 ACOX1 ACSF3 ACSS1 ACSS3 ACTA1 ACTBL2 ACTG1 ACTL6A ACTN1 ACTN4 ACTR1B ACTR2 ACTR3 ACYP1 ADA ADAM9 ADAR ADD1 ADD2 ADI1 ADISSP ADK ADPGK ADPRS ADRM1 ADSL AFG2A AFG2B AGA AGL AGO2 AGPS AHCYL1 AHNAK AHSA1 AIFM1 AIMP1 AIP AJM1 AK2 AK3 AK4 AK6 AKAP12 AKR1B1 AKT1 AKT1S1 ALDH16A1 ALDH18A1 ALDH2 ALDH4A1 ALDH5A1 ALDH7A1 ALDH9A1 ALG12 ALG6 ALKBH5 ALYREF AMOT AMZ2 ANK2 ANK3 ANKFY1 ANKHD1 ANKRD17 ANKS1A ANXA1 ANXA11 ANXA6 AP1B1 AP1S1 AP1S2 AP2A1 AP2A2 AP2M1 AP2S1 AP3D1 AP3M1 APEH APEX1 API5 APIP APMAP APOO APPL1 APRT ARCN1 ARF1 ARF4 ARF5 ARFGAP2 ARFGAP3 ARFIP1 ARFIP2 ARHGAP1 ARHGAP17 ARHGAP5 ARHGEF11 ARHGEF2 ARIH1 ARIH2 ARK2N ARL1 ARL2BP ARL3 ARL8A ARMC1 ARMC8 ARPC1B ARPC2 ARPC5 AS3MT ASCC3 ASF1A ASMTL ASNS ASPH ASPSCR1 ATAD1 ATAD3A ATF3 ATG3 ATL3 ATOX1 ATP11C ATP1A1 ATP1B3 ATP2A2 ATP2B1 ATP5F1D ATP5IF1 ATP5ME ATP5MF ATP5MK ATP5PD ATP5PO ATP6V0A2 ATP6V0C ATP6V1A ATP6V1C1 ATP6V1E1 ATP6V1F ATP6V1G1 ATPAF1 ATPAF2 ATXN10 ATXN2 ATXN2L BABAM2 BAD BAG3 BAG5 BAIAP2 BAIAP2L1 BANF1 BASP1 BAX BAZ1B BCAS2 BCAT1 BCCIP BCL10 BCL2L13 BCL7A BCL7C BCLAF1 BDH2 BICD2 BLMH BLOC1S1 BLOC1S2 BMS1 BNIP1 BOD1L1 BOLA1 BOP1 BORCS5 BPHL BRCC3 BRD2 BRD3 BRD4 BRD8 BRI3BP BROX BTF3 BTF3L4 BUD31 BYSL C17orf75 C19orf53 C1QBP C1orf198 C1orf35 C1orf52 C2orf80 C5orf24 C8orf33 CA8 CAB39 CACNA2D1 CACYBP CAD CADM1 CALD1 CALHM5 CALU CAMK1 CAND2 CANX CAP2 CAPN1 CAPNS1 CAPRIN1 CAPZA1 CARHSP1 CARM1 CARNMT1 CARS2 CASK CASP3 CASP6 CAST CBFB CBL CBR4 CBX1 CBX3 CC2D1A CC2D1B CCAR1 CCAR2 CCDC12 CCDC22 CCDC25 CCDC43 CCDC47 CCDC50 CCDC51 CCDC6 CCDC86 CCDC93 CCL14 CCNA2 CCNB1 CCNK CCS CCT4 CCT6B CCT8 CD2AP CD2BP2 CD47 CD63 CD81 CDC123 CDC37 CDC42EP1 CDC50A CDC73 CDCA5 CDH2 CDK13 CDK2 CDK4 CDK5 CDK5RAP3 CDK6 CDK7 CDK9 CDKAL1 CDKN2A CDKN2AIP CDT1 CDV3 CELF1 CELF2 CENPH CENPV CEP170 CETN2 CFAP20 CFAP36 CFDP1 CFL2 CGGBP1 CGNL1 CHAC2 CHAMP1 CHCHD2 CHCHD3 CHD1L CHD4 CHERP CHID1 CHLSN CHMP1A CHMP2A CHMP2B CHMP3 CHMP4B CHMP5 CHMP6 CHORDC1 CHRAC1 CHTOP CHURC1-FNTB CIAO2A CIAPIN1 CIP2A CIRBP CISD2 CIT CKAP2 CKAP4 CKAP5 CKMT1A CKS1B CKS2 CLASP1 CLASP2 CLCC1 CLEC16A CLINT1 CLN5 CLNS1A CLP1 CLPB CLPP CLPTM1 CLPX CLTA CLTB CLTC CLUH CLYBL CMAS CMC1 CMC2 CMC4 CMPK1 CMTR1 CNN3 CNOT1 CNOT10 CNOT11 CNOT12 CNOT3 CNOT4 CNP CNPY2 COA6 COASY COG1 COG3 COG4 COG5 COIL COL12A1 COL6A1 COLGALT1 COMMD2 COMMD3 COMMD4 COMMD5 COMMD6 COMMD8 COPA COPB1 COPB2 COPG1 COPS3 COPS4 COPS5 COPS7A COPS7B CORO1B CORO7-PAM16 COX17 COX4I1 COX5A COX6B1 COX6C COX7A2 COX7A2L COXFA4 CPD CPNE1 CPNE3 CPOX CPPED1 CPS1 CPSF1 CPSF6 CRABP2 CRADD CRAT CREB1 CREG1 CRELD2 CRK CRKL CRYGD CRYZ CRYZL1 CS CSF2RB CSNK2A1 CSNK2A2 CSNK2B CSRP2 CSTB CSTF1 CSTF2T CSTF3 CTBP1 CTBP2 CTH CTNNA1 CTNNA2 CTNNB1 CTNNBL1 CTNND1 CTPS1 CTPS2 CUEDC2 CUL1 CUL3 CUL4B CUL5 CUTA CUTC CWC15 CWC27 CWF19L1 CXADR CYB5B CYB5R1 CYB5R3 CYCS CYFIP2 CYP11B2 CZIB D2HGDH DAAM2 DAD1 DAG1 DAP3 DAZAP1 DBI DBN1 DBNL DBR1 DCAF13 DCAF16 DCAF7 DCAKD DCPH1 DCPS DCTN1 DCTN2 DCTN3 DCTN4 DCTPP1 DCUN1D1 DCXR DDAH1 DDB1 DDI2 DDOST DDRGK1 DDT DDX1 DDX10 DDX18 DDX19A DDX20 DDX21 DDX27 DDX39A DDX42 DDX46 DDX5 DDX51 DDX52 DDX54 DDX6 DECR1 DEF8 DEGS1 DEK DENR DERA DERL1 DERL2 DESI1 DFFA DFFB DHODH DHPS DHRS4 DHRS7 DHRS7B DHTKD1 DHX15 DHX16 DHX29 DHX30 DHX36 DHX57 DHX9 DIABLO DICER1 DIP2B DIP2C DIS3 DIS3L2 DKC1 DLD DLST DMAC2L DNAAF5 DNAH5 DNAJA1 DNAJA2 DNAJB1 DNAJB11 DNAJC10 DNAJC11 DNAJC13 DNAJC17 DNAJC19 DNAJC2 DNAJC21 DNAJC3 DNAJC7 DNAJC8 DNASE2B DNM1L DNM2 DNMT1 DNPH1 DOCK11 DOCK7 DOHH DPCD DPF2 DPH1 DPH5 DPM1 DPP3 DPP9 DPYSL2 DPYSL4 DPYSL5 DRAP1 DRG1 DRG2 DSG2 DSP DTD1 DTNBP1 DTYMK DUSP12 DUSP3 DUT DYNC1H1 DYNC1I2 DYNC1LI1 DYNC1LI2 DYNLL2 DYNLT1 EARS2 EBNA1BP2 EBP ECHDC1 ECHS1 ECI2 ECPAS EDARADD EDC3 EDC4 EDF1 EEA1 EED EEF1A1 EEF1A2 EEF1B2 EEF1D EEF1E1 EEF1G EEFSEC EFHB EFHD2 EFNB1 EGLN1 EHD1 EHHADH EIF1AX EIF2A EIF2AK2 EIF2B1 EIF2B2 EIF2B3 EIF2B4 EIF2B5 EIF2D EIF2S1 EIF2S2 EIF2S3 EIF3D EIF3E EIF3F EIF3G EIF3K EIF3L EIF3M EIF4A2 EIF4E EIF4EBP1 EIF4G1 EIF4G2 EIF4H EIF5 EIF5A EIF5B EIF6 EIPR1 ELAVL1 ELMOD2 ELOA ELOB ELOVL1 ELP2 ELP3 EMC1 EMC3 EMC6 EMD EMG1 EML2 EML4 ENDOD1 ENO3 ENOPH1 ENPP1 ENSA ENY2 EPB41 EPB41L2 EPHX1 EPPK1 EPRS1 EPS15L1 EPS8 ERCC4 ERH ERO1A ESD ESF1 ESYT2 ETF1 ETFA ETFB ETHE1 EWSR1 EXOC1 EXOC4 EXOSC1 EXOSC10 EXOSC2 EXOSC3 EXOSC4 EXOSC5 EXOSC6 EXOSC8 EZR FABP5 FAF2 FAHD1 FAHD2A FAIM FAM120A FAM162A FAM169A FAM177A1 FAM186A FAM20B FAM3C FAM50A FAM91A1 FANCI FARP1 FARSB FASN FAU FBL FBXL18 FBXO30 FCHO2 FDPS FDX1 FEN1 FER1L6 FH FHIT FIP1L1 FIS1 FKBP10 FKBP15 FKBP1A FKBP4 FKBP7 FLAD1 FLII FLNA FLNB FLNC FLYWCH2 FMC1 FMR1 FNBP4 FNTA FOCAD FOXK1 FRG1 FSAF1 FSD1 FSTL1 FTH1 FTL FUBP1 FUCA1 FUCA2 FUNDC2 FXR1 FXR2 G3BP2 GAA GABARAPL2 GADD45GIP1 GAK GALNT2 GALNT7 GAPVD1 GAR1 GAREM2 GARS1 GAS2L2 GATAD2A GBF1 GCAT GCFC2 GCLC GCLM GCN1 GDAP1 GDI1 GDPD1 GEMIN2 GEMIN5 GEMIN6 GEMIN7 GET3 GET4 GFER GFM1 GFM2 GFPT1 GGA1 GGA2 GGPS1 GID8 GINS1 GINS2 GINS3 GINS4 GK GLG1 GLMN GLO1 GLTP GM2A GMFB GMPPA GMPPB GMPR2 GNAI1 GNAI3 GNAQ GNB1L GNB2 GNB4 GNE GNG12 GNL2 GNL3 GNPDA1 GNPNAT1 GOLGA3 GOLGB1 GOLIM4 GOLPH3L GOLT1B GOPC GOT2 GPATCH11 GPATCH4 GPD1L GPI GPKOW GPS1 GPT2 GPX1 GPX4 GRPEL1 GSK3A GSK3B GSPT2 GSTA4 GSTM3 GSTP1 GSTZ1 GTF2B GTF2F1 GTF2F2 GTF2I GTF3C3 GTF3C4 GTF3C5 GTPBP1 GUCY1A2 GUF1 GUK1 GXYLT1 GYS1 H1-0 H1-10 H1-2 H1-3 H2AC21 H3-7 H3C15 H6PD HABP2 HACD3 HACL1 HACL2 HADHB HARS1 HAT1 HAX1 HCCS HCFC1 HDAC1 HDAC2 HDDC3 HDGFL2 HDHD3 HDHD5 HDLBP HEATR1 HEATR3 HEBP1 HEBP2 HELLS HEMK2 HEXB HGH1 HIBADH HIGD2A HIKESHI HINT1 HINT2 HINT3 HLA-A HM13 HMBS HMGA1 HMGB1 HMGB2 HMGB3 HMGCL HMGN1 HMOX2 HNRNPA0 HNRNPA2B1 HNRNPA3 HNRNPC HNRNPK HNRNPL HNRNPM HNRNPR HNRNPU HNRNPUL1 HNRNPUL2 HOOK3 HP1BP3 HPCAL1 HPF1 HS1BP3 HSD17B10 HSD17B12 HSDL1 HSDL2 HSP90AB1 HSPA12A HSPA14 HSPA4 HSPBP1 HSPD1 HSPE1-MOB4 HSPH1 HTATIP2 HTATSF1 HUWE1 IARS2 IBA57 IDE IDH3B IDH3G IDI1 IFIT5 IFT25 IFT27 IFT74 IGBP1 IGF2BP1 IGF2BP2 IGF2BP3 IGF2R IGSF8 IKBIP IKBKE ILF3 ILKAP IMMT IMP3 INTS13 INTS14 INTS3 IPO11 IPO4 IPO7 IPO8 IPO9 IQCB1 IQGAP2 IRAK1 IRF2BP2 IRF2BPL IRF3 IRGQ IRS4 ISCA2 ISG20L2 ISOC1 ISOC2 ISY1 ITGA2 ITGB1 ITPA ITPK1 JAGN1 JAM3 JMJD6 JPT1 JPT2 JUN KARS1 KAT7 KATNA1 KCNH5 KDM1A KDM3B KGD4 KHDC4 KHDRBS1 KHDRBS3 KHSRP KIAA1143 KIF11 KIF1A KIF23 KIF4A KIFBP KLC2 KLC4 KLF18 KNOP1 KPNA3 KPNA4 KRR1 KRT1 KRT10 KRT14 KRT16 KRT2 KRT5 KRT8 KRT9 KRTCAP2 KTN1 L3HYPDH LACTB LACTB2 LAGE3 LAMC1 LAMTOR1 LAMTOR2 LAMTOR3 LAMTOR4 LAMTOR5 LANCL1 LARP1 LARP4 LARP4B LARP7 LARS2 LAS1L LASP1 LBR LCMT1 LDHB LEMD3 LETM1 LGALS3BP LGALSL LIG1 LIG3 LIMS1 LIN28B LIN7A LLGL1 LMAN1 LMNA LMNB1 LONP1 LPP LRBA LRPPRC LRRC20 LRRC40 LRRC47 LRRC57 LRRC59 LRRFIP1 LSG1 LSM1 LSM12 LSM14A LSM14B LSM2 LSM3 LSM4 LSM5 LSM6 LSM7 LSM8 LTN1 LUC7L2 LXN LYPLA2 LYPLAL1 LYRM2 LYRM7 LZIC LZTFL1 M6PR MACF1 MACROD1 MACROH2A1 MAD1L1 MAD2L1 MAGED2 MAGOH MAK16 MAN1A1 MAP1B MAP2K1 MAP2K2 MAP4 MAP7 MAP7D3 MAPK1 MAPK12 MAPK14 MAPK3 MAPK9 MAPKAPK2 MAPRE2 MAPT MARCHF5 MARCKS MARCKSL1 MARS2 MATR3 MAVS MAX MBD3 MBLAC2 MBNL1 MCAT MCM5 MCM6 MCM7 MCMBP MCTS1 MDH2 MDK MDN1 ME1 ME2 MEAF6 MECP2 MECR MED15 MED20 MED23 MED4 MEMO1 MESD METAP1 METAP2 METTL1 METTL14 METTL26 METTL3 METTL5 MFAP1 MGME1 MGST1 MGST2 MIA3 MICALL1 MICOS10 MICOS13 MIEF1 MIF MINDY3 MIPEP MIX23 MKI67 MKKS MKRN2 MLEC MMGT1 MMS19 MMUT MOB1A MOCS2 MON2 MORF4L1 MOV10 MOXD1 MPG MPI MPV17 MRGBP MRI1 MRM3 MRPL1 MRPL10 MRPL12 MRPL13 MRPL14 MRPL16 MRPL17 MRPL18 MRPL20 MRPL21 MRPL22 MRPL24 MRPL27 MRPL28 MRPL33 MRPL35 MRPL37 MRPL38 MRPL39 MRPL4 MRPL40 MRPL41 MRPL43 MRPL44 MRPL46 MRPL47 MRPL48 MRPL49 MRPL50 MRPL53 MRPL54 MRPL55 MRPL58 MRPL9 MRPS12 MRPS15 MRPS16 MRPS18A MRPS18C MRPS2 MRPS21 MRPS22 MRPS23 MRPS24 MRPS25 MRPS26 MRPS27 MRPS31 MRPS33 MRPS34 MRPS35 MRPS5 MRPS7 MRPS9 MRRF MSH2 MSH6 MSI1 MSI2 MSMO1 MTA1 MTA2 MTAP MTARC1 MTARC2 MTCH2 MTDH MTHFD1 MTHFD1L MTHFS MTIF2 MTIF3 MTMR1 MTOR MTPAP MTR MTREX MTX1 MVD MVK MYBBP1A MYDGF MYEF2 MYG1 MYH10 MYH3 MYH9 MYL6 MYO1B MYO1E NAA10 NAA20 NAA50 NACA2 NACAD NADK2 NAE1 NAF1 NANP NANS NAP1L1 NAPA NAPG NARS1 NASP NAT10 NAT14 NCAM1 NCAPG NCBP1 NCBP2 NCBP3 NCDN NCKAP1 NCKIPSD NCOA5 NCR3LG1 NCSTN NDC1 NDE1 NDRG2 NDRG3 NDUFA12 NDUFA13 NDUFA2 NDUFA3 NDUFA5 NDUFA6 NDUFA7 NDUFA8 NDUFAF2 NDUFAF3 NDUFAF4 NDUFB1 NDUFB10 NDUFB3 NDUFB4 NDUFB6 NDUFB7 NDUFC2 NDUFS1 NDUFS3 NDUFS5 NDUFS6 NDUFS8 NDUFV1 NDUFV2 NECAB2 NECAP1 NECAP2 NEDD8-MDP1 NEIL1 NEK9 NELFB NELFCD NEMF NENF NFKB2 NFU1 NFYA NFYC NGDN NGLY1 NHERF1 NHERF2 NHLRC2 NHP2 NID1 NIFK NIP7 NIPSNAP1 NIPSNAP2 NIPSNAP3A NIT1 NKAP NLE1 NME1-NME2 NMT1 NNT NOC4L NOL11 NOL6 NOL7 NOL9 NOM1 NOP10 NOP16 NOP2 NOP56 NOP58 NOPCHAP1 NPEPPS NPLOC4 NPM1 NPM3 NPTN NQO2 NR2C2AP NRAS NRDC NSFL1C NSMCE3 NSMCE4A NSUN2 NT5C3B NT5DC1 NT5DC2 NT5DC3 NTHL1 NUBP1 NUBP2 NUCB2 NUCKS1 NUCLEOLIN NUDC NUDCD1 NUDCD2 NUDT1 NUDT12 NUDT15 NUDT16L1 NUDT19 NUDT2 NUDT3 NUDT5 NUFIP2 NUP107 NUP153 NUP160 NUP205 NUP210 NUP214 NUP37 NUP88 NUP93 NUP98 NUTF2 NXN OCIAD1 OCRL ODR4 OGA OGDH OGFOD1 OGFR OGT OLA1 OSBP OSGEP OTUD6B OXCT1 OXR1 OXSM OXSR1 P3H1 P4HA1 P4HB PA2G4 PAAF1 PABPC1 PABPC4 PABPN1 PACSIN2 PAF1 PAFAH1B1 PAFAH1B3 PAICS PAIP1 PAK1 PAK1IP1 PAK2 PALLD PANK4 PAPSS1 PAPSS2 PARG PARN PARP1 PATL1 PAWR PBDC1 PBRM1 PC PCBP1 PCBP2 PCDHAC1 PCK2 PCNA PCNP PCYOX1 PCYOX1L PCYT1A PCYT2 PDAP1 PDCD10 PDCD11 PDCD2 PDCD2L PDCD5 PDCD6 PDCD6IP PDCL PDCL3 PDE12 PDE6D PDHA1 PDIA4 PDIA5 PDK1 PDK3 PDLIM3 PDLIM4 PDLIM5 PDLIM7 PDPR PDS5A PDXDC1 PDXP PDZD11 PEA15 PECR PEF1 PES1 PEX14 PEX19 PFAS PFDN1 PFDN2 PFDN4 PFDN5 PFDN6 PFKFB2 PFKL PFKM PFKP PFN1 PFN2 PGAM5 PGD PGGT1B PGM1 PGM2 PGP PGRMC1 PGRMC2 PHAX PHB1 PHB2 PHF5A PHF6 PHGDH PI4K2A PIGK PIK3C3 PIN1 PIN4 PIP4K2A PIP4K2C PIP4P1 PIR PITHD1 PITPNB PITRM1 PKN1 PKN2 PLAA PLBD2 PLCB3 PLEC PLGRKT PLOD3 PLP2 PLRG1 PLS1 PLS3 PM20D2 PMF1 PML PMM1 PMM2 PMPCA PMVK PNPT1 PODXL2 POFUT1 POLA1 POLA2 POLD1 POLDIP2 POLDIP3 POLE3 POLG POLR1C POLR1E POLR1F POLR2A POLR2D POLR2G POLR2H POLR3D POLR3K POLRMT POP1 POP4 POP7 POU2F1 PPA2 PPCS PPFIA1 PPIG PPIH PPIL1 PPIL3 PPIL4 PPM1F PPOX PPP1CA PPP1CC PPP1R10 PPP1R14B PPP1R2 PPP1R7 PPP1R8 PPP3CA PPP4C PPP4R2 PPP6C PPP6R3 PPT1 PPWD1 PQBP1 PRC1 PRCC PRCP PRDX3 PREP PREPL PRKAA1 PRKAG1 PRKCI PRKCSH PRKDC PRKRA PRMT1 PRMT3 PRMT5 PROCR PRPF19 PRPF31 PRPF38A PRPF38B PRPF40A PRPF6 PRPF8 PRPSAP1 PRRC1 PRRC2C PRTFDC1 PRUNE1 PRXL2A PSIP1 PSMA1 PSMA2 PSMA4 PSMB3 PSMB5 PSMB6 PSMC4 PSMC6 PSMD1 PSMD10 PSMD11 PSMD12 PSMD13 PSMD3 PSMD4 PSMD6 PSMD9 PSME4 PSMG2 PSMG4 PSPC1 PSPH PTBP1 PTBP2 PTCD3 PTER PTGES3 PTGFRN PTGR3 PTK7 PTMS PTP4A1 PTPA PTPMT1 PTPN1 PTPN11 PTPN23 PTPRF PTRHD1 PTS PUF60 PUM1 PUM3 PURB PYCR2 PYCR3 PYGB PYGL PYM1 QKI QNG1 QRICH1 QSER1 QTRT1 QTRT2 RAB10 RAB11A RAB11B RAB14 RAB17 RAB1A RAB1B RAB21 RAB23 RAB24 RAB32 RAB35 RAB3GAP1 RAB3GAP2 RAB5A RAB5B RAB5C RAB6A RAB6B RAB7A RAB8A RAB8B RAB9A RABAC1 RABEP1 RABEPK RABGAP1 RABGGTA RABGGTB RABL3 RABL6 RAC1 RAC3 RAD21 RAD23A RAD23B RAD50 RAE1 RALA RALB RAN RANBP1 RANBP2 RANBP3 RANBP9 RANGAP1 RAP1A RAP1B RAP1GDS1 RAP2C RARS1 RARS2 RAVER1 RAVER2 RBBP4 RBBP6 RBBP7 RBBP9 RBFOX2 RBM12B RBM14 RBM15 RBM17 RBM22 RBM25 RBM26 RBM28 RBM3 RBM33 RBM34 RBM4 RBM42 RBMX RBPJ RBX1 RCC1 RCC1L RCC2 RCL1 RCN2 RCOR1 RCOR3 RDH11 RDH14 RDX RECQL RELCH REPS1 RER1 RETREG3 REXO2 REXO4 RFC1 RFC2 RFC4 RFK RFT1 RGS10 RHOA RHOT1 RHOT2 RIC8A RIF1 RIMOC1 RIOK1 RLIG1 RMDN1 RMND5A RNASEH2A RNASEH2B RNF113A RNF114 RNF13 RNF2 RNF20 RNPEP RNPS1 ROCK1 ROCK2 RPA1 RPA3 RPAP3 RPE RPIA RPL10 RPL10A RPL11 RPL12 RPL13 RPL15 RPL18 RPL21 RPL22L1 RPL23A RPL26 RPL27A RPL28 RPL29 RPL3 RPL30 RPL32 RPL34 RPL35 RPL35A RPL36 RPL36A RPL37A RPL38 RPL5 RPL7 RPL7A RPL8 RPL9 RPLP1 RPLP2 RPN1 RPP25L RPP30 RPP38 RPP40 RPRD1B RPRD2 RPS10 RPS10-NUDT3 RPS11 RPS12 RPS13 RPS14 RPS15 RPS16 RPS18 RPS19BP1 RPS2 RPS20 RPS21 RPS23 RPS24 RPS25 RPS26 RPS27 RPS27L RPS28 RPS29 RPS3 RPS3A RPS4X RPS5 RPS6 RPS7 RPS8 RPS9 RPSA RPTOR RRAGA RRAS2 RRBP1 RRP1 RRP15 RRP1B RRP8 RRP9 RRS1 RSF1 RSL1D1 RSU1 RTCB RTN3 RTN4 RTN4RL2 RUFY1 RUVBL2 RWDD1 RWDD4 S100A10 S100A13 SACM1L SAE1 SAFB2 SAMHD1 SAMM50 SAP30BP SAR1A SARNP SARS2 SART1 SART3 SBDS SBNO1 SCAMP3 SCAMP4 SCARB1 SCARB2 SCCPDH SCFD1 SCFD2 SCLY SCML2 SCO1 SCO2 SCRIB SCRN1 SCRN3 SCYL1 SCYL2 SDCBP SDE2 SDF4 SDHA SDHB SDSL SEC13 SEC16A SEC22B SEC23A SEC24B SEC61A1 SEC61B SEC61G SEH1L SEL1L SELENOF SELENOH SELENOO SEMA5A SEPHS1 SEPHS2 SEPTIN3 SEPTIN7 SERBP1 SERPINB6 SERPINH1 SET SETD3 SETD7 SF1 SF3A1 SF3A2 SF3B1 SF3B2 SF3B3 SF3B6 SFXN1 SFXN2 SFXN4 SGPL1 SGTA SGTB SH3GLB1 SH3GLB2 SH3PXD2B SHOC2 SHTN1 SIGMAR1 SIN3A SIRT5 SKIC3 SKIC8 SKP1 SLC12A2 SLC16A8 SLC1A5 SLC25A11 SLC25A20 SLC25A22 SLC25A4 SLC25A5 SLC29A1 SLC35A4 SLC39A10 SLC39A14 SLC3A2 SLC4A1AP SLC4A7 SLC75A1 SLC7A5 SLIRP SLK SLTM SLX9 SMAD2 SMAP2 SMARCA1 SMARCA4 SMARCB1 SMARCC1 SMARCD1 SMARCE1 SMC3 SMC4 SMC5 SMC6 SMCHD1 SMCO2 SMG8 SMIM20 SMNDC1 SMPD4 SMS SMU1 SNAP23 SNAP29 SNAPIN SNCA SNCB SNF8 SNRNP200 SNRPB2 SNRPC SNRPD1 SNRPD2 SNRPD3 SNRPE SNRPF SNTB2 SNW1 SNX12 SNX27 SNX3 SNX4 SNX5 SON SORD SPAG7 SPAG9 SPC24 SPC25 SPCS1 SPCS3 SPDL1 SPINDOC SPINK8 SPR SPRYD4 SPTAN1 SPTBN1 SPTBN2 SPTLC1 SRA1 SRC SRGAP2 SRI SRM SRP14 SRP19 SRP54 SRP68 SRP9 SRPK1 SRPK2 SRPRA SRPRB SRR SRRT SRSF1 SRSF11 SRSF7 SRSF9 SSB SSBP1 SSC5D SSNA1 SSR3 SSR4 SSRP1 SSU72 STAM2 STAT1 STAT3 STEEP1 STIM1 STK26 STK35 STK38 STK39 STK4 STMN1 STOML2 STRAP STRN STRN3 STT3B STUB1 STX12 STX4 STX7 STX8 STXBP1 STXBP3 SUCLA2 SUCLG1 SUCLG2 SUGT1 SUMF2 SUMO1 SUMO2 SUPT16H SUPT4H1 SUPT5H SUPT6H SUPV3L1 SURF4 SYNCRIP SYNE1 SYNGR1 SYNGR2 SYNJ2BP TACC3 TACO1 TAF15 TAMM41 TAOK1 TARS2 TARS3 TATDN1 TATDN3 TAX1BP3 TBC1D13 TBC1D15 TBC1D4 TBC1D9B TBCA TBCB TBCC TBCD TBCE TBL1XR1 TBL3 TCEAL4 TCERG1 TCF25 TCOF1 TCP1 TDP1 TEAD1 TERF2 TERF2IP TEX10 TFCP2 TFRC THEM6 THNSL1 THOC1 THOC2 THOC3 THOC6 THOP1 THRAP3 THTPA THUMPD3 THYN1 TIGAR TIMCC TIMM10 TIMM13 TIMM22 TIMM50 TIMM8A TIMM8B TIMM9 TIMMDC1 TIPRL TLE3 TLN1 TLN2 TMA16 TMA7 TMCO1 TMED1 TMED4 TMED5 TMEM123 TMEM160 TMEM165 TMEM179B TMEM192 TMEM214 TMEM230 TMEM258 TMEM263 TMEM43 TMEM65 TMEM70 TMLHE TMPO TMPRSS4 TMSB10 TMSB4X TMX1 TMX3 TMX4 TNIK TNPO1 TNPO2 TOE1 TOMM20 TOMM34 TOMM40 TOMM70 TOP1 TOP2A TOP2B TOR1AIP1 TOR1AIP2 TP53BP1 TPD52 TPD52L1 TPD52L2 TPM1 TPM3 TPMT TPP2 TPR TRABD2B TRAF6 TRAP1 TRAPPC3 TRAPPC4 TRAPPC5 TRAPPC6B TRIM25 TRIM28 TRIM33 TRIP10 TRIP12 TRIP13 TRIP6 TRIR TRMT10C TRMT11 TRMT5 TRMT6 TRNT1 TRUB1 TSC22D4 TSEN34 TSFM TSG101 TSLIG2 TSLIG3A TSLIG3B TSN TSNAX TSR1 TTC4 TTC9C TTF2 TTLL12 TTYH3 TUBA1A TUBA1C TUBA4A TUBB2A TUBB3 TUBB4A TUBB6 TUBG1 TUFM TWF1 TWF2 TXLNA TXLNG TXN TXNDC12 TXNL4A U2AF2 U2SURP UBA2 UBA5 UBAP2 UBE2E1 UBE2G1 UBE2H UBE2I UBE2K UBE2M UBE2O UBE2Q1 UBE2R2 UBE2S UBE2T UBE2V1 UBE2V2 UBE3A UBE4A UBFD1 UBL4A UBLCP1 UBR4 UBR5 UBR7 UBXN7 UCHL5 UCK2 UFC1 UFL1 UFM1 UGDH UHRF1 UMPS UNC119 UNC45A UNG UPF1 UPF2 UQCC2 UQCR10 UQCRB UQCRC1 UQCRC2 UQCRH UQCRQ UROD UROS USE1 USO1 USP10 USP11 USP14 USP15 USP22 USP24 USP39 USP47 USP48 USP7 USP9X UTP11 UTP14A UTP15 UTP20 UTP3 UTP4 UTRN VAC14 VAMP3 VAMP8 VAPA VAPB VASP VAT1 VBP1 VDAC2 VDAC3 VIRMA VMA21 VPS13C VPS16 VPS25 VPS26A VPS26B VPS28 VPS33B VPS35 VPS36 VPS45 VPS4A VRK3 VTA1 VWA1 WARS2 WASF1 WASF2 WASHC2A WASHC4 WBP2 WDFY1 WDHD1 WDR12 WDR18 WDR26 WDR3 WDR33 WDR36 WDR43 WDR44 WDR48 WDR5 WDR70 WDR73 WDR77 WNK1 XPNPEP1 XPNPEP3 XPO1 XPO4 XPO5 XPO6 XRCC4 XRCC5 XRCC6 XRN1 XYLB YAP1 YARS2 YBX1 YJU2 YLPM1 YRDC YTHDF2 YTHDF3 YWHAG YWHAH YWHAQ YWHAZ YY1 ZC3H13 ZC3H14 ZC3H4 ZC3HAV1 ZC3HAV1L ZC3HC1 ZCCHC3 ZCCHC8 ZCRB1 ZEB1 ZFR ZFYVE16 ZMPSTE24 ZNF326 ZNF593 ZNF598 ZNF622 ZNF638 ZNRD2 ZRANB2 ZWILCH ZYX

Column: mmc5.xlsx-HeatMap_ViralGO_Genes-List_of_124_host_proteins_HEK293T_differentially_expressed_across_all_time-points_post_transfection_Data_shown_here_is_for_optimal_transfection_condition
Genes (122): ADAR AKT1 ARL8B ATG16L1 ATG5 ATG7 BAD BANF1 BRD4 CCNK CDK9 CFL1 CHMP1A CHMP1B CHMP2A CHMP2B CHMP4B CHMP5 CHMP6 CSDE1 CSNK2B CTSB DDB1 DDX3X DDX5 DDX56 DDX6 DENR DHX9 DICER1 EEF1A1 EIF2AK2 EIF2D EIF3D EIF3F EIF3G EIF3L EPS15 FMR1 GSN GTF2B HACD3 HCFC1 HDAC1 HEXIM1 HMGA2 HMGB1 HSPA8 IFITM1 IGF2R ILF3 INSR IST1 ITGAV JPT2 JUN KPNA2 KPNA6 LARP1 LARP7 LGALS1 MAVS MCTS1 MPHOSPH8 MRE11 NBN NECTIN2 NPC1 NUCKS1 P4HB PAIP1 PCBP1 PCBP2 PDE12 PFN1 PIK3C3 PKN2 PPIA PPIB PPID PPIE PPIH PSMC3 PTBP1 RAB1A RAD23A RAD50 RRP1B RSF1 SETDB1 SLC3A2 SMARCA4 SMARCB1 SMC5 SMC6 SNW1 SNX3 SP1 SPCS1 SPCS3 SRPK1 SRPK2 SSB STAT1 STAU1 STOM TARDBP TOP2A TOP2B TRIM25 TRIM28 TRIM6 TSG101 VAMP8 VAPA VAPB VCP VPS16 VPS4A VPS4B YTHDC2 ZC3HAV1

Column: mmc6.pdf-3-Gene_ID
Genes (42): CCNK CDK9 CFL1 CHMP1A CHMP1B CHMP2A CHMP2B CHMP4B CHMP5 CHMP6 DENR EEF1A1 EIF2D EIF3A EIF3D EIF3F EIF3G EIF3L FMR1 GTF2B HCFC1 HMGB1 IST1 MCTS1 MPHOSPH8 P4HB PAIP1 PCBP1 PDE12 PFN1 PPIA PPIB PPID SMARCB1 STAT1 TARDBP TSG101 VAPA VAPB VCP VPS4A VPS4B

Column: mmc6.pdf-4-Gene_ID
Genes (10): BANF1 BRD4 DDB1 HDAC1 SETDB1 SMARCA4 SNW1 TOP2A TOP2B TRIM28
